Paper: PMC5356785
Gene lists read by software from the paper's tables and supplementary files (Rummagene). Names were converted to human gene symbols, whatever the organism studied; row order is not kept.

Column: oncotarget-08-2114.nxml--Target_s
Caption: are small non-coding RNAs shown to target EMT transcription factors, as shown in Table **1**  miRNAs shown to inhibit or promote EMTHMGA2SLUGNF-κB, E-cadherinHOXD10SNAIL1ZEB1, SNAIL1, SLUGZEB1ZEB2ZEB1/2, β-cateninSNAIL1, SLUGTGFBRIIZEB1/2TRPS1RUNX2
Genes (8): ZEB2 ZEB1 HMGA2 TRPS1 SNAI2 RUNX2 SNAI1 HOXD10
